Source: Rummagene, which extracts columns of genes from supplementary tables. Genes are given as human symbols even where the study used another organism, and not in the table's order.

Genes (19): ACKR3 CCR1 CCR10 CCR2 CCR3 CCR4 CCR5 CCR6 CCR7 CCR8 CCR9 CX3CR1 CXCR1 CXCR2 CXCR3 CXCR4 CXCR5 CXCR6 XCR1
Column: or-45-03-0809.nxml--A_CXC_chemokine_family
Caption: expression of which is frequently observed in HCC, may serve as novel therapeutic targets. **Table I**  Chemokine familiesChemokine receptorsCXCR1CXCR2CXCR3CXCR4CXCR5CXCR6CXCR7B, CC chemokine familyCCR1CCR2CCR3CCR4CCR5CCR6CCR7CCR8CCR9CCR10C, CX3C chemokine familyCX3CR1D, XC chemokine familyXCR1

Paper: PMC7859922
